Paper: PMC4982680
Gene lists read by software from the paper's tables and supplementary files (Rummagene). Names were converted to human gene symbols, whatever the organism studied; row order is not kept.

Column: pcbi.1005053.s008.docx-0-Number_of_Carbon_atoms
Caption: and compared with the output of our code. As expected, consistent results are obtained (**S2 Table**)  Enumeration of alkane carbocations.(DOCX)  Click here for additional data file
Genes (5): C5, C9, C12orf57, C7, C6
